Paper: PMC8032227
Source: Rummagene, which extracts columns of genes from supplementary tables. Genes are given as human symbols even where the study used another organism, and not in the table's order.

Column: KCHL_15_1909301.nxml--Gene
Caption: and p < 0.05 were statistically significant, namely, ABAC12, ABCC3, ABCD3, ABCF1, and ABCG1 (**Table 2**)  T-test and ROC analysis of ABC transporter family members based on the TCGA-ccRCC datasetABCA12ABCC3ABCD3ABCF1ABCG1
Genes (5): ABCA12, ABCC3, ABCF1, ABCD3, ABCG1
